Paper: PMC9604721
Source: Rummagene, which extracts columns of genes from supplementary tables. Genes are given as human symbols even where the study used another organism, and not in the table's order.

Column: life-12-01527.nxml--Primer
Caption: primers from TaqManTM Gene Expression Assays (Applied Biosystems, Foster City, CA, USA) listed in **Table 1**  Oligonucleotides used for qPCR analysisGAPDHCD46CD55CD59C3aR1C5aR1TNFαIL-6
Genes (5): CD59, GAPDH, CD46, CD55, IL6
